Paper: PMC12864734
Source: Rummagene, which extracts columns of genes from supplementary tables. Genes are given as human symbols even where the study used another organism, and not in the table's order.

Column: 41598_2025_34726_MOESM3_ESM.xlsx-Supplementary_Table_S2-Supplementary_Table_S2_Candidate_causal_genes_prioritized_by_chromosomal_positional_mapping_of_lead_SNP_of_PCOS_risk_loci
Genes (16): AOPEP, ARL14EP, DENND1A, ERBB3, ERBB4, FSHB, IKZF4, IRF1, KRR1, MAPRE1, MPPED2, PLGRKT, THADA, TOX3, YAP1, ZBTB16
